Paper: PMC10673959
Gene lists read by software from the paper's tables and supplementary files (Rummagene). Names were converted to human gene symbols, whatever the organism studied; row order is not kept.

Column: 41598_2023_Article_47918.nxml--Target
Caption: Based on the Venn diagram results, there were 11**2**  PPI network top 10 target informationRELATP53AKT1MAPK1TNFFOSMAPK14IL6CTNNB1MYC
Genes (10): CTNNB1 MAPK1 MAPK14 TP53 AKT1 MYC RELA IL6 FOS TNF
